Paper: PMC12144987
Gene lists read by software from the paper's tables and supplementary files (Rummagene). Names were converted to human gene symbols, whatever the organism studied; row order is not kept.

Column: main.nxml-Table_2-Target_site
Genes (5): CALCRL, NTSR1, OPRM1, SSTR2, TACR1
